Paper: PMC11976259
Gene lists read by software from the paper's tables and supplementary files (Rummagene). Names were converted to human gene symbols, whatever the organism studied; row order is not kept.

Column: 41388_2025_3276_MOESM1_ESM.pdf-6-Primers
Genes (18): CHRNA1, CHRNA10, CHRNA2, CHRNA3, CHRNA4, CHRNA5, CHRNA6, CHRNA7, CHRNA9, CHRNB2, CHRNB3, CHRNB4, CHRND, CHRNE, CHRNG, S100A8, S100A9, SNPH
